Paper: PMC6911305
Gene lists read by software from the paper's tables and supplementary files (Rummagene). Names were converted to human gene symbols, whatever the organism studied; row order is not kept.

Column: medscimonit-25-9280.nxml--Name
Caption: 10 highest-scoring nodes, including CDK1, UBE2C, AURKA, CCNA2, CDC20, CCNB1, TOP2A, ASPM, MAD2L1, KIF11 (**Table 3**)  Top 10 in network ranked by degree methodCDK1UBE2CAURKACCNA2CDC20CCNB1TOP2AASPMMAD2L1KIF11
Genes (10): ASPM AURKA CCNA2 CCNB1 CDC20 CDK1 KIF11 MAD2L1 TOP2A UBE2C
